Paper: PMC5247380
Source: Rummagene, which extracts columns of genes from supplementary tables. Genes are given as human symbols even where the study used another organism, and not in the table's order.

Column: 11671_2016_Article_1824.nxml--No
Caption: source (ZGF 60 kV/2 mA, Wuhan Huatian Electrical Co., Ltd., Wuhan, China), a pump (KDS**1**)  Spinning parameters for preparing PAN and PVP nanofibersPolymerF1F2F3F4F5F6F7F8F9
Genes (7): ATP5PF F2 F3 F5 F7 F8 F9
